Source: Rummagene, which extracts columns of genes from supplementary tables. Genes are given as human symbols even where the study used another organism, and not in the table's order.

Genes (14): JAG1 NOTCH3 ACTB FN1 VEGFA CXCR4 B2M MMP2 C7 IGF1 SMAD2 CCL2 IL6 APOD
Column: 23_31-5_[115360]_Supp-7.docx-1-Gene

Paper: PMC13743161
